Paper: PMC7761507
Source: Rummagene, which extracts columns of genes from supplementary tables. Genes are given as human symbols even where the study used another organism, and not in the table's order.

Column: biology-09-00435.nxml--Gene-ID
Caption: for neural crest-derived stem cells [55] that were expressed in both stem cells populations (**Table 1**)  Diseases related to mutations in neural crest-associated genes expressed in hCSCs and ITSCs. The read counts represent the mean of four replicates of hCSCs and ITSCs respectively. The mean read count among all samples and genes was 957ENSG00000075624ENSG00000168036ENSG00000078401ENSG00000155760ENSG00000152661ENSG00000106571ENSG00000163132ENSG00000132688ENSG00000148400ENSG00000134250ENSG00000135903ENSG00000007372ENSG00000165731ENSG00000175387ENSG00000019549ENSG00000124216ENSG00000122691ENSG00000167548
Genes (18): NOTCH2, PAX6, GJA1, ACTB, MSX1, SNAI1, RET, TWIST1, FZD7, NOTCH1, GLI3, SMAD2, EDN1, KMT2D, NES, PAX3, SNAI2, CTNNB1
